Source: Rummagene, which extracts columns of genes from supplementary tables. Genes are given as human symbols even where the study used another organism, and not in the table's order.

Genes (7): C12orf57, C2, C3, C4A, C7, C9, SUPT20H
Column: DataSheet1.docx-6-Table_S7_Bond_Angles_for_2h_6
Caption: Click here for additional data file

Genes (7): C2, C3, C5, C6, PLAC8, PSMD1, SUPT20H
Column: DataSheet1.docx-6-Table_S7_Bond_Angles_for_2h_7
Caption: Click here for additional data file

Genes (6): C2, C3, C4A, C9, PLAC8, SUPT20H
Column: DataSheet1.docx-11-Table_S13_Bond_Lengths_for_3h_5
Caption: Click here for additional data file

Paper: PMC9158338
